Gene lists read by software from the paper's tables and supplementary files (Rummagene). Names were converted to human gene symbols, whatever the organism studied; row order is not kept.

Genes (28): ABCB1, CES1, CYP2C9, GSTP1, ACYP2, PTGFR, KIF6, G6PD, NAT2, RYR1, MTHFR, EPHX1, TANC1, DPYD, DRD2, VKORC1, CFTR, NT5C2, CYP2C19, HTR2C, EGFR, CYP2B6, ITPA, PTGS1, CACNA1S, OPRM1, HTR2A, XPC
Column: peerj-09-11774-s001.csv--Gene
Caption: (Whirl-Carrillo et al., 2012) until we derived 30 variants with a known pharmacogenetic mechanism (**Table S1**)  Thirty PharmGKB variants with a known pharmacogenetic mechanism used for scoring classification scheme  Click here for additional data file

Paper: PMC8286708
